Paper: PMC3077414
Source: Rummagene, which extracts columns of genes from supplementary tables. Genes are given as human symbols even where the study used another organism, and not in the table's order.

Column: pone.0018837.s002.xls-cloned_sequences-Unnamed_4
Caption: fragment located in the second exon of a gene. Detailed sequences are listed in **Table S1**  Sequences of the cloned fragments.(XLS)  Click here for additional data file
Genes (41): ACTR3C ALDH1A1 ARAP2 CCDC7 CDC42BPA CLGN COL15A1 DCDC2 ENG FAM107B FCGBP FGF14 HOXD10 JMJD1C KCNT2 KPNA4 LARS2 MAN1A1 MBTD1 NFATC2 NKAIN2 PKHD1L1 PKIA PLEKHM1 PPP4R1 PPP4R4 PRDM9 PTPRT PTPRU RELN RGS9 RPL10L RUNX1 SEC16B SI SPOCK3 STAC STARD6 TNR WDR35 ZNF99
